Paper: PMC4217104
Gene lists read by software from the paper's tables and supplementary files (Rummagene). Names were converted to human gene symbols, whatever the organism studied; row order is not kept.

Column: 1756-0381-7-21.nxml--Gene_SNP
Caption: regulatory miRs for each SNP with a miRSNP confidence score >3 (13 lead and **4**)  Potential regulatory miRNAs involved in allele-specific miR-mRNA interactions showing GxE interactionsADIPOQMMABMTTP-TRMT10APPARDAPOC3CNR1ADRB3GNB3PSMD3
Genes (26): CYP1A2 EDNRA ADH1C PPARD PPARGC1A GNPDA2 CD36 FABP2 ADAMTS9 UCP1 LCT LEPR ADRA2B LPA ACE APOA4 ANGPTL4 UCP3 CYP3A5 CLOCK PON1 UCP2 TCF7L2 CETP LIPE PPARA

Column: 1756-0381-7-21.nxml--Gene
Genes (8): PPARD APOC3 MMAB CNR1 GNB3 PSMD3 ADRB3 ADIPOQ
